Gene lists read by software from the paper's tables and supplementary files (Rummagene). Names were converted to human gene symbols, whatever the organism studied; row order is not kept.

Genes (402): AAAS, ABHD14B, ABI3BP, ABRAXAS2, ACO2, ACOT9, ADK, AFAP1, AHNAK2, AK1, AK4, AKAP12, AKR1B1, AKR1C1, ALAD, ALCAM, ALDH1A3, ANAPC7, ANPEP, ANXA11, ANXA3, ANXA4, ANXA6, AP3D1, ARHGAP18, ARHGAP21, ARHGDIB, ARHGEF40, ARID1A, ASMTL, ATL3, ATP13A1, ATP1A1, ATP6AP2, ATP6V0C, AXL, BLVRA, BPGM, BUD31, CAPN2, CAST, CAVIN3, CCDC80, CCDC88A, CCN1, CCPG1, CCT8, CD248, CDC42EP4, CDH6, CDK6, CIAPIN1, CIP2A, CKAP4, CLDN11, CLPTM1, CNN2, CNN3, CNOT11, CNP, COASY, COG7, COL11A1, COL18A1, COL1A1, COL1A2, COL4A1, COL5A1, COL5A2, COL6A2, COX5B, COX7A2, CSNK1A1, CTHRC1, CTSC, CTSD, CTSZ, CUL1, CYCS, DAB2, DBN1, DCTD, DCTN4, DDB1, DFFA, DGKA, DHRS3, DNAJC5, DNPEP, DNPH1, DOCK5, DPYSL3, DSG2, DST, DSTN, ECE1, EGFR, EHBP1, EHD1, EHD2, EIF2AK2, EIF4A2, ELN, EMILIN2, EPHA2, EPS8, EPS8L2, ESF1, ESYT1, ETFA, EXD2, EXOSC2, EXOSC4, EZR, FBL, FDPS, FGD4, FGF1, FKBP1A, FKBP4, FN1, FSCN1, FTL, FUBP1, FYCO1, G6PD, GALNT2, GBE1, GCC1, GDI1, GFM1, GGT5, GLIPR2, GLS, GNA11, GNG12, GNL2, GNPNAT1, GPD2, GPX1, GRK2, GRPEL1, GSDME, GSTM2, H1-5, H2AZ1, HDLBP, HERPUD1, HIGD2A, HINT2, HK2, HLA-A, HNRNPA3, HNRNPC, HNRNPH3, HNRNPM, HPCAL1, HSPA2, HSPA4L, HSPB1, HTRA1, IDE, IER3IP1, IGF2BP1, IGF2BP3, IGFBP7, IPO5, IQGAP2, IQGAP3, ISLR, ITGA1, ITGA2, ITGA4, ITGA5, ITGA8, ITGB3, JAG1, KARS1, KHSRP, KIF13A, KIF3A, KPNA6, KRT18, LARS1, LDHA, LDLR, LGALS3, LMNB1, LMNB2, LOX, LPCAT1, LRRC17, LRRC32, LTA4H, LXN, LYRM7, M6PR, MACROH2A1, MAN2B1, MAP4K4, MAP7D3, MAPRE2, MARCKSL1, METTL26, MGAT1, MGLL, MGST1, MMGT1, MORF4L2, MRI1, MRPL12, MRPL15, MRPL38, MRPS14, MTHFD1L, MTHFD2, MTPN, MYDGF, MYH14, MYH9, MYO1B, MYO1C, MYO1E, MYOF, NACA, NASP, NCAPG, NCOR2, NECTIN2, NEK7, NELFA, NELFB, NES, NFKB2, NID2, NME3, NOP10, NPLOC4, NQO1, NRP1, NT5C, NUDT4, NUMB, OAT, OLA1, OPLAH, OXR1, P3H2, PAIP1, PARP10, PARP14, PC, PCOLCE, PCYT2, PDCD4, PDGFRB, PDIA4, PDLIM1, PDLIM2, PDXK, PGAM1, PGLS, PGM1, PGM3, PHPT1, PIP4K2C, PKM, PLAT, PLEC, PLOD3, PLPBP, PLXNA1, PNKP, PNP, POLD1, POLR1A, POLR2C, PPAT, PPIC, PPIP5K2, PPP4C, PPT1, PRDX5, PRKAR2A, PRMT1, PRPF31, PRPF4, PRPS1, PRSS23, PSMA6, PSMA7, PSMB3, PSME1, PSMG2, PTGES, PTP4A2, PTTG1IP, PUDP, PYGL, RAB13, RAB6A, RARS1, RBM12B, RBP1, RHOG, RIDA, RNH1, RNPEP, RPL10, RPL12, RPL21, RPS26, RRBP1, SACM1L, SAMD9, SCAF4, SCAMP1, SCARB1, SCCPDH, SEC16A, SEC24B, SERPINE1, SF3B2, SF3B6, SH2D4A, SHMT2, SLC16A1, SLC25A6, SLC44A2, SLC7A5, SLIT3, SMARCC1, SNAPIN, SND1, SPAG7, SPAG9, SPARC, SPART, SPATS2, SPR, SRSF1, SRSF9, STAT1, STIP1, STK10, STK24, STOM, SUCLG1, SULT1A1, SYNE1, TAP1, TES, TEX264, TFPI, TFPI2, TFRC, TGFB2, TGFBI, TGM2, TGOLN2, THY1, TIAL1, TIMMDC1, TMED10, TMEM109, TMPO, TNFRSF10B, TNFRSF10D, TNPO1, TOM1, TOM1L2, TP53RK, TPM3, TRADD, TRIM25, TRMT5, TTLL12, TTYH3, UAP1, UBA1, UBE4A, UBLCP1, UCHL1, UGDH, UGP2, UQCRFS1, UQCRQ, USE1, USP4, USP8, VAMP4, VCAN, VPS29, VPS50, XPC, XPOT, YARS1, YY1, ZC3H11A, ZC3H14, ZNF185, ZNF622
Column: mmc8.xlsx-Sheet1-Unnamed_1
Caption: upregulated (Log2FC > − 1), and 232 were significantly downregulated (Log2FC < − 1) (**Table S8**)  Table S8Proteins significantly differentially expressed in Ben Men-1 cells vs. HMC

Paper: PMC5474504 (part 3 of 3)
